Paper: PMC7349627
Source: Rummagene, which extracts columns of genes from supplementary tables. Genes are given as human symbols even where the study used another organism, and not in the table's order.

Column: 6137083.f1.docx-0-CEACAM16
Caption: In this study, we identified four novel variants using NGS of a panel of 168 deafness genes from four different Chinese families suffering from ADNSHL. The 168 deafness genes of the panel are listed concretely in Supplementary Table 1  Click here for additional data file
Genes (21): ADGRV1, COL11A1, COL4A5, EDNRB, FGF8, GATA3, HMX1, KCNJ10, LHFPL5, MSRB3, MYO6, OPA1, PAX3, PJVK, POLR1D, PTPRQ, SEMA3E, SLC26A5, TCIRG1, TMIE, TSPEAR
